Paper: PMC9745684
Source: Rummagene, which extracts columns of genes from supplementary tables. Genes are given as human symbols even where the study used another organism, and not in the table's order.

Column: NIHMS1801893-supplement-2.xlsx-Blad1-Gene
Caption: three of the four participants: STAR 9, STAR 10, and STAR 11 (Figure 2A; **Tables S2**)
Genes (169): SDHC, MAP3K3, RANBP9, CDC6, CIT, KANSL1, LIMK2, NUP153, BCL7C, ADAM17, NEXN, EP300, PBX4, ASH1L, SLF1, IRF2, RECK, THEMIS, SSH2, WDFY2, ZNF267, GIMAP8, ARCN1, CAMKK1, MACO1, AP1G1, BRME1, MBD2, MITD1, GATAD2B, ARHGAP17, NLRC5, PCMTD2, ZNF274, C2CD3, GIGYF2, TRMT11, TXNRD1, KDM7A, MTA2, SP140L, COA1, SPAST, NOL4, RUNDC1, PPP6R2, ATOSA, UBE2B, DIPK1A, EPC2, PUM1, SNX16, ZFC3H1, NFATC3, MAP4, UNC45B, PSMA3, ASXL1, SMARCA4, ABHD3, METAP2, KLHL20, KAZN, YY1AP1, RPA1, UBP1, MAP4K5, PDZD8, TENT4B, ADAM10, DTNB, FARSA, PACS1, FAR1, STK38, GPR19, PARP8, SLC4A1AP, SEC24A, SELENOO, TBC1D14, CBFB, UBE2Q2, VPS45, MTFR1, DPF2, GLYR1, RLF, CYTH1, KCNQ1, USP34, GPATCH8, KCNA3, SEC16A, LUC7L2, MAN1B1, BICRAL, GRB2, PPP2CA, NAA25, TMEM123, SLC35E2B, FARS2, ANKRD11, PPP1CB, UBE2L3, ZNF146, TXNDC11, STK4, LRBA, SETD2, IL6R, KHK, CENPI, PGS1, DOT1L, RSPRY1, BIRC2, PRMT2, CLEC2D, DYRK1A, KNL1, PDE7A, SNW1, BTN2A1, SUPT7L, BACH2, OGDH, AP2A1, REL, NCAPG2, VCPIP1, RERE, PI4KA, GGNBP2, AKAP8L, MAPK9, DCAF7, FAM120A, MLLT10, ZGPAT, METAP1, PDS5A, VAMP7, CEP95, ROCK2, YWHAB, HDLBP, DNAJB14, IP6K1, PPP2R2A, ZNF141, LATS1, UBE2G1, MACF1, RASGRP2, GNG7, MAP3K4, STAT5B, SLC6A16, RIPK1, FNBP1, HNRNPH3, DLG1, PARP11, PDCD1LG2, HMBOX1, CD200, ZBTB20
